Gene lists read by software from the paper's tables and supplementary files (Rummagene). Names were converted to human gene symbols, whatever the organism studied; row order is not kept.

Genes (39): SH3BGRL2, AP2S1, ARHGAP6, UBE2L6, ISG15, SYK, SDS, CD2, RNF11, AP1S2, RSAD2, PSMF1, BPGM, MX1, CCNDBP1, SZT2, ARHGDIB, NCKAP1, KCNT2, CAVIN2, RB1, CALM2, PTPRC, TWF1, MYLK, OAS1, RAB38, EEF1A1, CCT3, RAB11A, CAPNS1, CCL5, IFI6, PPIB, CD74, RAC2, LCP1, PHKB, VNN1
Column: vetres-41-12.nxml--Gene_symbol
Caption: differences in gene expression between control and PCV2-inoculated pigs were found at 7 dpi (**Tab. III**)  List of differentially expressed genes between PCV2-inoculated and control pigs in blood samples with the Affymetrix Porcine GenechipPHKB–RAB11ASH3BGRL2RNF11TWF1AP1S2MYLKSDPRNCKAP1RB1KCNT2C1orf84ARHGAP6RAB38CALM2UBE2L6CCT3TcraPTPRCPPIBSYKRAC2CAPNS1VNN1AP2S1LCP1ARHGDIBEEF1A1CCNDBP1BPGMCD2H28CD74CCL5ISG15PSMF1MX1SDSIFI6RSAD2OAS1

Paper: PMC2781716
